Paper: PMC12150585
Source: Rummagene, which extracts columns of genes from supplementary tables. Genes are given as human symbols even where the study used another organism, and not in the table's order.

Column: 13098_2025_1739_MOESM1_ESM.xlsx-Excel_S5-Unnamed_1
Genes (13): AOPEP, ARL14EP, CTSB, ERBB4, FSHR, GLIPR1L2, HMGA2, LHCGR, NNMT, PLEKHH2, PLGRKT, RAD50, TOX3
